Paper: PMC10063853
Gene lists read by software from the paper's tables and supplementary files (Rummagene). Names were converted to human gene symbols, whatever the organism studied; row order is not kept.

Column: fvets-10-1106807.nxml--Unnamed_1
Caption: one cell adhesion related protein (ME1) were selected for PRM analysis. As shown in **Table 1**  Comparison of the quantification results between TMT and PRM analyses of the 10 candidate proteinsAP3D1KYAT1KANK1ME1LCP2cysAmetKACTN1PRPF8Ctsl
Genes (7): KANK1 KYAT1 AP3D1 ACTN1 ME1 PRPF8 LCP2
